Gene lists read by software from the paper's tables and supplementary files (Rummagene). Names were converted to human gene symbols, whatever the organism studied; row order is not kept.

Genes (22): APOBEC1, ARRDC2, ATF7IP, BCL11B, CDH4, CNP, DBP, ENTPD4, NNT, NTM, PABIR1, PID1, POR, PTPN11, RCOR3, SIK1, SLC25A37, TATDN1, TMEM254, TMEM267, UQCRC2, XYLT1
Column: FEBS-292-5105-s001.xlsx-TAC_shared_genes-Human_orthologue

Paper: PMC12505432
